Gene lists read by software from the paper's tables and supplementary files (Rummagene). Names were converted to human gene symbols, whatever the organism studied; row order is not kept.

Genes (11): RYR1, HACD1, BIN1, ACTA1, DNM2, TPM2, CFL2, TTN, NEB, TNNT1, SELENON
Column: v1.xml-Table_1-Inheritance

Paper: PMC4140950
